Paper: PMC11079244
Gene lists read by software from the paper's tables and supplementary files (Rummagene). Names were converted to human gene symbols, whatever the organism studied; row order is not kept.

Column: Data_Sheet_2.XLSX-Supplementary_Table_2-Supplementary_Table_2_Genetic_instruments_of_plasma_for_MR_analysis
Genes (726): OBP2B, CD48, CLMP, GHR, MAPKAPK2, AKR1C1, IL17RB, PDE5A, CYB5D2, CCN5, QPCT, TCN2, EVA1C, FAM3B, CCL15, PF4V1, ARHGAP1, DLL1, ATP1B2, NLGN2, THBS4, CD300C, MTRF1L, SPOCK3, ASPH, TPST1, APOBEC3G, FABP1, GP1BA, RMDN1, C4BPA, ADH5, B4GALT2, GRAMD1C, LRRC4C, RTN4R, CCL25, RRM2B, FLT4, IL36R, ENTPD1, PSG4, MGP, CDH11, FBLN1, WFDC5, C9, IL1RN, TAPBPL, NRP2, CTSD, RBP4, SPOCK2, SIGLEC12, LILRA5, GPC1, FGL1, APOA1, SELL, SPINT2, CTRB1, LGMN, SPINT3, ITIH2, ASPN, FCRL4, PI3, CA6, NPW, IL1R1, FCN1, SEMA4D, HSPB1, IL18, HIBCH, ALDH3A1, FGF2, KLK8, NPNT, IL17RD, PYY, IDO1, TMEM106B, VEGFC, TMEM132D, CRISP2, CRHBP, DSG2, IGFBP7, NCAM2, CHST12, RET, CCL8, NPTXR, CBLN1, DLK1, LILRB1, POSTN, C1QTNF5, CD300E, CPA4, CHST9, DPP7, PDCD5, S100A7, ACHE, PLXNB2, TIMP3, FCRL6, CNTNAP2, CCN2, LRRN1, CNDP1, UROS, PTHLH, CDNF, BOC, SPINK5, GRN, NCR1, FAM171B, PLEKHA7, VEGFA, NAAA, KLK13, CA3, IGFBP5, LMNB1, ADIPOQ, AFP, RNASE1, MTHFS, IL23R, LRP8, PCOLCE, BST1, CNP, THSD1, LRP11, FN1, DEFB1, CPNE1, DSC2, SIRPB1, SERPINF2, MGAT4B, C7, CFHR1, TNFRSF6B, UNC5D, PDLIM4, SIGLEC7, SWAP70, MGAT2, GSTM3, TF, LCT, CXCL11, CP, UXS1, COCH, OAS1, FUT5, IDUA, NPPB, AP1G2, CPQ, VSIR, CRLF1, LILRB2, OLFM2, VWC2, MCAM, RETN, APOB, QDPR, SERPINF1, MAN1C1, FCRL1, GLTPD2, CRISPLD2, FCER2, LIPN, ICAM5, NEGR1, CD274, LBP, FSTL1, NTN1, ADAM12, PPIL1, LGALS3, GNLY, LGALS3BP, GLCE, HPSE, CTSC, IL10RB, CNTFR, LRRC15, HSP90B1, ECM1, F10, C1RL, HAVCR2, SPINK6, CCL3L1, HS6ST1, NTNG1, ENTPD5, CLEC1B, FMOD, TEK, PLXNA1, LILRA4, POFUT1, PKDCC, HBZ, PSAPL1, AHSG, CD59, C3, TEPSIN, HDHD2, ACE, OLFM1, GFRA2, MMP10, CFHR4, CACNA2D3, PNLIPRP2, KIAA2013, RFESD, IL11RA, ART4, CA1, MXRA7, MANSC1, CFHR5, FAM20A, PEAR1, CA8, DKK3, SOD3, IL7R, OSMR, CCL16, ST3GAL6, FLRT3, MMP8, TXNDC15, WFIKKN2, ACP1, TMEM132C, GNMT, RGMA, SIGLEC6, SNCA, MANBA, PENK, CCL5, SFRP4, CCL18, SECTM1, ULBP3, LGALS9, UBASH3B, CKM, OSCAR, CALCOCO2, ENDOU, IL18RAP, VAV1, MAN2B2, GSTO1, GSTP1, CCNH, ALPG, GLO1, CREB3L4, GSTA1, LAG3, FTCD, CD300A, ESAM, LSAMP, ADH4, TIMP2, UST, CD200R1, EMILIN3, CNTN4, NPTX1, SPARCL1, SEMA3E, CA13, GZMM, MMP12, GFRAL, METTL24, ERO1B, GLRX2, CHIT1, ADAM19, IL7, C1QC, CRTAC1, C5, CNTN1, LGALS4, MANF, LGALS2, SEMA3G, AKR1B1, SLITRK3, HSD17B14, CTSS, CBR1, SIRPG, KLRB1, AFM, MSMB, NQO1, SEMA4C, LYVE1, PLG, INPP5B, SCARF1, PIANP, CLEC3B, MMP9, EPHA2, XCL1, FETUB, ISG15, LRPAP1, SHANK3, GGH, CD177, SPATA20, TNFRSF10B, PCSK1, LMAN2L, OXT, APOL1, CSF1, CREG1, LRP12, SIRPA, CNTN2, DYNLL2, LILRA3, IL5RA, FLRT2, CSF2RB, BPIFB1, WFDC1, COL6A1, QPCTL, CST5, SPINK2, ROR1, WFIKKN1, RARRES1, ANG, IL6ST, CCN4, LRIG3, PPA1, H6PD, MFAP2, RELT, ITIH5, FUT3, NMB, FCRL3, CCL4, LECT2, PGM1, PDGFD, TNFAIP6, MPO, PPID, NID2, TIE1, NFASC, ADM, ST3GAL1, CST4, RNASE6, IL1RAP, CNTN5, AOC1, LY9, REG1A, RNASE2, GP6, TPST2, FKBP7, SELP, PSMB1, PCBD1, C1orf56, ERLEC1, CCL23, CLEC12A, CROT, CXCL10, IL18R1, CSGALNACT2, FGFR3, ORM1, PRTN3, F13B, CST7, MANEA, CASP3, HPGDS, CCL4L1, FCGR3B, CPB2, PCSK9, PRSS22, SFTPB, LPA, CPXM1, TREM1, NUDT9, SERPINA3, THBS2, DEFA1, SHMT1, CTSF, CTSH, B3GLCT, APOH, BTNL8, PSAP, CXCL16, ICOSLG, CRYZ, ADAM22, SULT2A1, GPC5, TGFB1, FAH, CYTL1, CLEC4C, PEBP1, PRCP, SIGLEC14, PCDH9, ZG16B, AMY2B, PRSS57, POMGNT2, PAM, NT5C, SHBG, RARRES2, SLAMF7, EBI3, PDIA5, MANSC4, PRDX6, COLEC12, NOG, QSOX1, ISLR2, GALNT16, CHRDL2, PTGR1, ST6GALNAC6, MYORG, ICAM1, IL27RA, APCS, GALP, FCN2, FGFBP3, LEPR, C1QL1, GPX7, PPIE, AKR7A2, CRELD1, KNG1, CLN5, TREML1, LAMC2, MATN4, EPHB6, PLAU, ADAMTS13, CST6, XXYLT1, NAGK, KYAT3, HDGF, TYMP, GSN, REG4, PZP, SCUBE1, SERPINA11, GAA, PSG3, TFF1, CEL, PIP, CA10, NEO1, CRP, B4GALT1, PTGDS, MFGE8, EDAR, MBL2, PCOLCE2, TYRO3, MRC2, ECH1, QSOX2, SERPINE2, PGLYRP2, TNFRSF11A, CLIC5, SRL, SEMA3C, ANGPTL1, PLAT, SPON1, GFRA1, LILRB5, OAF, GPNMB, SMPD1, CTSB, CD5L, WARS1, CFH, PCYOX1, CD14, CRTAM, ADAM23, RNASE4, IGFLR1, APMAP, KLK7, CST2, ADGRE2, ENPP7, DEFB104A, PXDN, NQO2, KLK10, IL17RA, HGFAC, PTGFRN, VIT, CPM, FAM151A, BTD, TREML2, SPINK1, CDON, SEMA5A, GNPTG, PTPRU, SCG3, DPEP1, BCAN, TNFRSF19, NTM, SIGLEC9, IFNAR1, CLPS, PROK2, CFI, CCDC126, APOA5, BPIFA2, ENPP5, PRXL2A, PLA2R1, FCGR2B, RNPEP, DKK2, SVEP1, CST3, AZU1, PDCD1LG2, PDIA3, PIGR, PLXNC1, PDGFRB, RSPO4, ALPP, B3GALT6, S100A4, CPB1, AMY1A, DKK1, PREP, RPN1, KDR, ACP5, TIMP4, F7, MMP7, ARSB, AKR1A1, NAGPA, FRZB, DPT, EPHB2, AGT, RIDA, PLA2G2A, UNC5C, GDI2, REG3G, CPZ, CD55, CCL14, B3GAT3, DCBLD2, ERAP1, ESD, B3GNT8, IL12RB2, SERPINA4, UCMA, RNASE3, LILRA6, RAB6B, IFI16, RECQL, ARFIP1, ERAP2, GP5, POFUT3, APOF, RSPO3, PATE4, CAPG, GNRH2, NTN4, ACP6, POGLUT3, ART3, C1QTNF3, LHB, ADH7, SMOC1, GKN2, JAM3, IL12B, UGT1A6, LEAP2, CHL1, COL18A1, PPT1, BPNT2, IFNLR1, CXCL6, MAPK13, MIA, HP, BPI, DUT, FAM3D, TCN1, DNAJC30, IGDCC4, SPON2, EFEMP1, PTN, NMRAL1, B4GALT6, RGMB, NUDT12, TIRAP, TMEM132A, PGLYRP1, CDCP1, ADA2, LANCL1, NELL1, CLEC11A, CD33, CD8A, F11, FUT8, VWA2, SCARF2, TGFBI, IL16, ALCAM, NCAM1, FCN3, CBR3, SELPLG, PLAUR, IL1R2, NRP1, CD7, CCL27, POGLUT1, EGF, MMP1, ASIP, NTRK3, CST1, DNER, HPX, TREM2, MAN1A2, TMEM190, IGF2R, KIAA1549L, IGLL1, IL15RA, COL15A1, CBLN4, SERPINA1
